Paper: PMC11128929 (part 1 of 2)
Source: Rummagene, which extracts columns of genes from supplementary tables. Genes are given as human symbols even where the study used another organism, and not in the table's order.

Column: main.nxml-Table_3-Gene
Genes (12): ALDH1A2, APOB, BARX1, CFTR, CRTC1, FOXP1, GDF7, HLA-C, KHDRBS2, MSRA, TMOD1, TPPP

Column: mmc1.xlsx-GSE_26886_DEGs_BE-Gene_Symbol
Genes (2239): A1CF, A2M, A2ML1, AAR2, ABCC10, ABCC6, ABHD14A, ABHD14A-ACY1, ABHD2, ABHD5, ABLIM1, ABLIM3, ABR, ABTB3, ACAD8, ACADM, ACADVL, ACBD5, ACD, ACER1, ACKR4, ACOT9, ACOX3, ACP3, ACP6, ACSL1, ACSL5, ACSM3, ACTMAP, ACVR1, ADAMDEC1, ADAMTS1, ADAMTS5, ADAMTSL4, ADAP1, ADAR, ADGRF1, ADGRF4, ADGRF5, ADGRG7, ADH7, ADIPOR1, ADIPOR2, ADIRF, ADK, ADM, ADRB2, ADRM1, ADTRP, AEBP1, AGA, AGMAT, AGR2, AGR3, AGT, AHNAK, AHNAK2, AHR, AIF1L, AK4, AKAP19, AKR1B10, AKR1C3, AKTIP, ALCAM, ALDH1A1, ALDH1A3, ALDH3A1, ALDH3A2, ALDH3B2, ALDH4A1, ALDH7A1, ALDH9A1, ALDOA, ALDOC, ALG1, ALKBH6, ALMS1, ALOX12, ALOX12B, ALOX15B, ALS2CL, AMD1, AMFR, AMIGO2, AMOTL2, AMPD2, ANG, ANKMY2, ANKRD10, ANKRD13A, ANKRD20A1, ANKRD22, ANKRD33B, ANKRD35, ANKRD36B, ANKRD37, ANKRD40CL, ANKRD6, ANKRD65, ANO1, ANO5, ANTXR2, ANXA1, ANXA10, ANXA13, ANXA4, ANXA8, ANXA9, AOC1, AP2B1, AP2M1, APH1B, APOBEC1, APOBEC3B, APOC1, APOE, APOLD1, AQP11, AQP3, ARF5, ARF6, ARFGEF3, ARG2, ARHGAP10, ARHGAP12, ARHGAP18, ARHGAP21, ARHGAP32, ARHGAP42, ARHGEF26, ARHGEF4, ARK2N, ARL14, ARL2BP, ARL4C, ARL4D, ARL8B, ARLN, ARMCX3, ARNT2, ARPC1A, ARPC1B, ARRDC3, ARSF, ARSL, ASAP2, ASCC2, ASCL2, ASPHD1, ASPHD2, ASPM, ASPN, ASRGL1, ASS1, ASXL1, ATAD2, ATF7IP2, ATG9B, ATIC, ATOSA, ATP10D, ATP11B, ATP12A, ATP13A4, ATP2B1, ATP6V0A4, ATP6V0D1, ATP6V1A, ATP6V1B2, ATP6V1C2, ATP6V1D, ATP7B, AURKA, AZGP1, B3GNT8, BACE2, BAG3, BAIAP2, BAMBI, BATF, BATF2, BBOX1, BCKDHA, BCL11A, BCL2L15, BCO2, BDKRB1, BDKRB2, BEND3, BEX2, BEX3, BEX4, BFAR, BGN, BHLHE40, BICD1, BICD2, BICDL2, BID, BIN1, BIRC3, BLACAT1, BLM, BLMH, BLNK, BLVRB, BMAL2, BMI1, BMP2, BMP4, BNC1, BNIP3, BNIP3L, BNIPL, BORA, BPGM, BPIFB1, BRD3OS, BRIX1, BSPRY, BST2, BTBD3, BTN3A2, BTN3A3, BZW1, C11orf24, C11orf96, C12orf56, C12orf75, C14orf132, C15orf61, C15orf62, C1QB, C1R, C1RL, C1orf116, C1orf216, C1orf226, C2, C21orf91, C2CD4A, C3, C3orf70, C3orf80, C4A, C4BPA, C4BPB, C5orf34, C6orf132, C9orf152, CA12, CAB39L, CADPS2, CALB2, CALML3, CALML4, CALML5, CAPG, CAPN14, CAPN7, CAPN8, CAPNS1, CAPNS2, CARD18, CASP1, CASP6, CAST, CASTOR1, CAVIN3, CBLB, CBR1, CBR3, CCDC6, CCDC68, CCDC85C, CCDC86, CCDC9B, CCL15, CCL20, CCL28, CCN1, CCN2, CCN6, CCNDBP1, CCNG2, CCNQ, CCNYL1, CCPG1, CCRL2, CD109, CD14, CD163, CD164, CD1A, CD1C, CD1E, CD207, CD24, CD302, CD55, CD59, CDA, CDC14B, CDC25B, CDC42BPA, CDC42EP3, CDC42EP5, CDC7, CDCA7L, CDH11, CDH17, CDK5R1, CDK7, CDKN1C, CDKN2A, CDKN2AIP, CDKN2B, CDKN3, CDR2, CDR2L, CEACAM1, CEACAM7, CEBPB, CELSR2, CELSR3, CEMIP2, CENPL, CENPV, CEP15, CEP290, CEP72, CERS2, CERS3, CERS4, CES1, CES2, CETN3, CFAP20DC, CFAP263, CFAP36, CFB, CFTR, CGN, CGNL1, CH25H, CHAC1, CHIC2, CHKA, CHL1, CHN1, CHN2, CHP2, CHPF2, CHRM3, CIAO2A, CIBAR1, CIDEB, CIMAP2, CIPC, CISD3, CITED2, CKLF, CKMT1A, CKS2, CLCA2, CLCA4, CLDN17, CLDN18, CLDN2, CLDN23, CLDN3, CLDN7, CLDN8, CLEC10A, CLEC2B, CLIC3, CLIC6, CLIP1, CLIP2, CLIP4, CLK1, CLMN, CLN8, CLPX, CLRN3, CLTB, CMBL, CMC1, CMC2, CMPK2, CMSS1, CMTM7, CMTM8, CNEP1R1, CNFN, CNN3, CNOT1, CNPY3, CNST, COA4, COBLL1, COCH, COL10A1, COL12A1, COL15A1, COL16A1, COL18A1, COL1A1, COL1A2, COL3A1, COL4A1, COL4A2, COL5A1, COL5A2, COL6A3, COL9A3, COPRS, COTL1, COXFA4L2, COXFA4L3, CP, CPA4, CPD, CPEB2, CPEB4, CPNE3, CPPED1, CPQ, CRABP2, CRACD, CRACR2B, CRCT1, CREB3L1, CREB3L4, CRIP2, CRIPTO, CRISP2, CRISP3, CRNN, CRYAB, CRYBG2, CSAG2, CSGALNACT1, CSGALNACT2, CSNK1A1, CSRP2, CST6, CSTA, CSTB, CT83, CTBP2, CTHRC1, CTNND1, CTSE, CTSH, CTSK, CTSL, CTSS, CTSV, CTTNBP2, CTTNBP2NL, CUL4B, CUTA, CWH43, CXCL1, CXCL16, CXCL17, CXCL3, CXCL8, CXCR2, CXCR4, CYBC1, CYBRD1, CYLD, CYP11A1, CYP27B1, CYP2B6, CYP2C18, CYP2E1, CYP2J2, CYP2S1, CYP4B1, CYP4F22, CYP4F3, CYP4X1, CYP7B1, CYSRT1, CYSTM1, DAAM1, DAB2, DACH1, DACT1, DAP, DAPK1, DAPL1, DAPP1, DBF4, DBNDD2, DBNL, DCBLD1, DCP1B, DCTN3, DDC, DDIT4, DDX27, DDX60, DDX60L, DEFB1, DEFB4A, DEGS2, DENND2C, DENND5B, DEPP1, DFFB, DGKA, DGKD, DHCR24, DHRS1, DHRS9, DHRSX, DHX29, DIAPH2, DIO2, DIPK1A, DKK1, DLAT, DLG2, DLK2, DMBT1, DMKN, DMXL2, DNA2, DNAJB1, DNAJB6, DNAJC1, DNAJC10, DNAJC12, DNAJC15, DNAJC22, DNAJC5, DNALI1, DNASE1L3, DNTTIP1, DOCK11, DOCK3, DOCK9, DOK7, DPM3, DPP4, DPYD, DPYSL2, DRAM1, DRC8, DROSHA, DSC2, DSC3, DSG1, DSG3, DSP, DTL, DTX4, DUOX1, DUOX2, DUOXA1, DUSP11, DUSP12, DUSP2, DUSP22, DUSP4, DUSP5, DUSP6, DYNLT3, DYRK2, E2F3, EBAG9, EBNA1BP2, EBPL, ECHDC3, ECM1, EDEM2, EDEM3, EDNRB, EEIG2, EFEMP2, EFHD2, EFNA1, EFNA5, EFNB2, EFS, EGFL6, EGR1, EGR3, EHD3, EHF, EIF4E3, EIF5A, EIF5A2, ELAPOR1, ELL2, ELOVL1, ELOVL4, ELOVL7, EMP1, EMP2, ENAH, ENC1, ENDOD1, ENDOU, ENKD1, ENPEP, ENPP2, ENPP4, ENPP5, ENTPD3, EPB41L3, EPB41L4A, EPCAM, EPDR1, EPHA1, EPHA2, EPHB2, EPHB3, EPHX2, EPHX3, EPHX4, EPN3, EPS8, EPS8L1, EPS8L3, EPSTI1, EREG, ERICH5, ERLIN1, ERMP1, ERO1A, ESPL1, ESRP1, ETF1, ETFDH, ETNK1, EVL, EVPL, EVPLL, EXOC6B, EXPH5, EXT1, EXTL2, EYA2, F2R, F2RL2, F3, F5, F8A1, FAABTP, FABP1, FABP5, FAM110C, FAM135A, FAM168A, FAM171A1, FAM174A, FAM219B, FAM3D, FAM50A, FAM89A, FANCF, FANCL, FANK1, FAR1, FAR2, FARP1, FAT1, FAT2, FBN1, FBP1, FBXL16, FBXO34, FBXO8, FBXW11, FCER1A, FCGRT, FCHO2, FERMT2, FGF13, FGFBP1, FGFR3, FHL2, FILIP1L, FKBP11, FKBP9, FLG, FLRT3, FLVCR1, FMNL2, FMO1, FMO2, FMO5, FMOD, FN1, FNDC1, FNDC3B, FNDC4, FNIP2, FOLR1, FOS, FOSB, FOSL2, FOXA2, FOXA3, FOXD1, FOXE1, FOXF1, FOXF2, FOXN1, FOXQ1, FREM2, FRMD5, FRMD6, FSAF1, FSD1L, FTL, FUCA2, FUT3, FUT4, FUT6, FUT8, FXYD5, FYN, FYTTD1, FZD10, FZD2, FZD3, FZD5, FZD6, G0S2, GAB1, GABARAPL2, GABRE, GABRP, GAD1, GADD45G, GALC, GALM, GALNT1, GALNT10, GALNT14, GALNT4, GALNT6, GALR3, GAN, GANC, GAS2L3, GAS7, GASK1B, GATA6, GBE1, GBP1, GBP3, GBP6, GCHFR, GCNT1, GCNT3, GDA, GDF15, GDPD1, GDPD3, GEM, GFOD2, GFPT1, GGT6, GGTA1, GHDC, GHR, GID4, GID8, GIMAP2, GINS3, GIPC2, GJA1, GJB2, GJB5, GJB6, GLA, GLB1, GLIS2, GLIS3, GLMP, GLRX, GLTP, GLUD1, GLUD2, GLUL, GM2A, GMNN, GMPPA, GMPR, GNA12, GNA15, GNAI1, GNAI3, GNAL, GNL2, GNS, GOLIM4, GOLM1, GOLT1A, GPA33, GPC4, GPD1L, GPHRA, GPM6B, GPR137B, GPR157, GPR158, GPR15LG, GPR160, GPR27, GPR35, GPR39, GPR87, GPRC5A, GPRC5C, GPT2, GPX2, GPX3, GPX8, GRAMD1C, GRB10, GRB14, GREM1, GRHL1, GRHL3, GRN, GRPEL2, GSDMB, GSDMC, GSDMD, GSPT2, GSTA4, GUCY1A1, GUCY2C, GYG2, GYS2, H1-0, H2BC21, HABP2, HACD3, HACE1, HAPSTR1, HAS3, HBB, HCAR3, HDHD2, HECTD1, HENMT1, HEPACAM2, HEPH, HERC5, HES2, HES6, HEXB, HEY1, HGD, HHEX, HIBCH, HILPDA, HK1, HKDC1, HLA-B, HLA-C, HLA-DMA, HLA-DQB2, HLA-F, HLF, HLTF, HMCN1, HMGCR, HMGCS1, HMGCS2, HMOX1, HNF4G, HNRNPH2, HNRNPU, HOMER2, HOPX, HOXA1, HOXA10, HOXA11, HOXA13, HOXB6, HOXB7, HOXC10, HOXC9, HPDL, HPGD, HPSE, HRAS, HS3ST3A1, HS3ST6, HS6ST2, HSD11B2, HSD17B11, HSD17B2, HSD17B8, HSP90B1, HSPA13, HSPA2, HSPA4L, HSPB1, HSPB8, HSPBAP1, HSPE1, HSPH1, HTRA1, HYCC1, ICAM2, ICE1, ID2, ID3, ID4, IDH2, IFFO2, IFI27, IFI30, IFI35, IFI44L, IFI6, IFIT3, IFITM1, IFITM2, IFITM3, IFNAR2, IFT20, IFT88, IGDCC4, IGF2BP2, IGFBP3, IGFBP7, IGFL1, IGK, IGSF11, IKZF2, IL12A, IL13RA1, IL15RA, IL17D, IL17RB, IL18, IL1A, IL1RN, IL20RB, IL36A, IL36G, IL36RN, IMPA2, INA, INHBA, INHBB, INPP1, INSR, IQCE, IQGAP2, IRAG2, IRF7, IRF8, IRS1, IRS2, IRX3, IRX4, IRX5, ISG15, ISL1, ISY1-RAB43, ITCH, ITGA1, ITGA3, ITGA6, ITGAV, ITGB3BP, ITGBL1, ITLN1, ITM2C, ITPKC, ITPRID2, ITPRIP, IVL, IYD, JAGN1, JMJD7, JMJD7-PLA2G4B, JPH1, JTB, JUP, KAT2B, KATNBL1, KAZN, KBTBD11, KBTBD12, KCNE3, KCNH8, KCNJ15, KCNJ2, KCNJ8, KCNK5, KCNK6, KCNN4, KCTD1, KCTD11, KCTD14, KCTD15, KCTD3, KCTD9, KDELR3, KIAA0232, KIF14, KIF18A, KIF1B, KIF1C, KIF21A, KIF3B, KIF4A, KLB, KLC3, KLF5, KLF8, KLHDC8A, KLHDC8B, KLHL2, KLHL23, KLHL42, KLK10, KLK11, KLK12, KLK13, KLK5, KLK6, KLK7, KLK8, KLRG2, KNSTRN, KREMEN1, KRT1, KRT13, KRT14, KRT15, KRT16, KRT18, KRT2, KRT20, KRT24, KRT31, KRT33A, KRT4, KRT5, KRT6A, KRT6B, KRT78, KRT8, KRT80, KRTAP3-2, KRTCAP3, KRTDAP, LACTB2, LAD1, LAGE3, LAMB1, LAMB2, LAMC1, LAMC2, LAMTOR3, LANCL3, LARP6, LBH, LCE3D, LCLAT1, LDAF1, LDLRAD3, LDOC1, LGALS1, LGALS2, LGALS3, LGALS3BP, LGALS4, LGALS7, LGALSL, LGR5, LGSN, LHFPL2, LIAS, LIF, LIMA1, LIPG, LMO2, LNX1, LOC100507221, LOC100652777, LONRF3, LOXL1, LPAR1, LPAR3, LPAR6, LPCAT1, LPGAT1, LPIN1, LPL, LRATD1, LRG1, LRMDA, LRP11, LRP4, LRRC19, LRRC20, LRRC31, LRRC34, LRRC49, LRRC66, LRRC75A, LRRC8D, LRRCC1, LSM10, LSM5, LSM7, LSR, LTB4R, LTBP1, LUM, LURAP1L, LXN, LY6D, LY6G6C, LY6K, LY75, LY96, LYAR, LYN, LYNX1, LYPD3, LYPD6B, LYSMD2, LYSMD4, LYZ, LZTS3, MAB21L3, MAB21L4, MACO1, MACROH2A2, MAF, MAFB, MAFF, MAGEA12, MAGEA2, MAGEA3, MAGEA6, MAGEE1, MAL, MALL, MALT1, MAMDC2, MAN1A1, MAN1C1, MAN2B1, MANBA, MAOA, MAP2, MAP2K1, MAP2K4, MAP3K1, MAP3K20, MAP3K9, MAPK13, MAPKAPK5, MARCHF3, MARCHF5, MARCKSL1, MARVELD3, MAST4, MATCAP2, MBOAT2, MCAM, MCC, MCEE, MCRIP2, MDC1, MDFIC, MDK, ME1, MED29, MED30, MEGF9, MEIS1, MEP1A, MEST, METAP1, METRNL, METTL21A, METTL23, MFAP3, MFHAS1, MFSD1, MGAT4A, MGLL, MGP, MGST2, MIA, MICAL1, MICAL2, MICALL1, MICB, MIEF2, MIEN1, MINPP1, MIOS, MISP, MKI67, MKNK2, MLEC, MLIP, MLPH, MMD, MMP1, MMP12, MMP3, MMP7, MMP9, MOAP1, MOK, MORC3, MOXD1, MPC2, MPP7, MPZL2, MPZL3, MREG, MRGBP, MRPL48, MRPS17, MRPS35, MS4A8, MSANTD2, MSH5, MSLN, MSMB, MSMO1, MST1R, MT1X, MTCL1, MTERF3, MTF1, MTFR2, MTMR11, MTR, MTX1, MUC13, MUC15, MUC17, MUC2, MUC20, MUTYH, MVP, MXD1, MXI1, MXRA5, MXRA8, MYADM, MYBL2, MYBPC1, MYCL, MYO10, MYO15B, MYZAP, NAA20, NABP1, NAF1, NAGK, NAMPT, NAP1L2, NAPA, NAPEPLD, NBPF20, NCAPG, NCEH1, NCK1, NCKAP5, NCR3LG1, NDC1, NDC80, NDN, NDRG1, NDRG2, NDRG4, NDUFAF1, NEBL, NECTIN3, NECTIN4, NEDD9, NEFL, NEFM, NEK3, NEK5, NEU1, NEXN, NFE2L3, NFIL3, NFKBIE, NFKBIZ, NHERF1, NHLH2, NHP2, NIBAN1, NIBAN2, NICOL1, NID2, NIPAL4, NIPSNAP3A, NKAP, NLRX1, NMRK1, NMU, NOC4L, NOD2, NOL7, NOP58, NOSTRIN, NPDC1, NPEPPS, NPR3, NQO1, NR0B2, NR1D2, NR1H3, NR1I2, NR2F2, NR3C1, NR3C2, NR4A2, NRBP1, NSDHL, NSG1, NT5C2, NT5E, NTN4, NUAK1, NUCB2, NUF2, NXN, NXT1, OCA2, OCIAD2, ODC1, OGFRL1, OLFM4, OLFML1, OLFML3, ONECUT2, ORC6, ORMDL2, OSBPL6, OSBPL9, OSR2, OSTF1, OTULINL, OVOL1, OXCT1, OXSR1, P2RX4, P2RY1, P2RY13, P2RY2, P3H4, P4HB, P4HTM, PADI1, PAFAH1B1, PAG1, PAIP2B, PAK1, PAK6, PALM2AKAP2, PALMD, PAPSS1, PAQR5, PARD3, PARD6G, PARP12, PAX5, PAX9, PBLD, PCDH17, PCDHA1, PCDHB10, PCDHB14, PCDHB16, PCDHB2, PCDHB7, PCED1B, PCK1, PCOLCE, PCOLCE2, PCP4L1, PCSK9, PDCD2L, PDE6A, PDGFA, PDGFRL, PDIA4, PDK4, PDLIM2, PDLIM5, PDZD2, PDZK1, PDZRN3, PERP, PET117, PF4, PFAS, PFDN2, PFKFB3, PFN2, PGAM1, PGCKA1, PGD, PGLYRP4, PGM2, PGM2L1, PHACTR4, PHC1, PHF14, PHLDA1, PHLDA3, PHOSPHO2, PHYH, PHYHD1, PI3, PIAS3, PIBF1, PIGA, PIGN, PIGR, PIK3AP1, PIK3R3, PIM1, PIP4P2, PIP5K1B, PIR, PITPNA, PITPNM3, PITX1, PIWIL4, PJA2, PKDCC, PKIA, PKIG, PKP1, PKP2, PKP3, PLA2G15, PLA2G7, PLAAT1, PLAAT3, PLAAT4, PLAC8, PLAGL1, PLAUR, PLCB4, PLCD1, PLCL2, PLD1, PLEK2, PLEKHA2, PLEKHA6, PLEKHB1, PLEKHH1, PLEKHS1, PLIN3, PLK2, PLOD1, PLOD3, PLP2, PLPP5, PLS3, PLXDC2, PMAIP1, PMEPA1, PMM1, PMVK, PNKD, PNLIPRP2, PNLIPRP3, PNMA2, PNPLA4, PNPT1, POC5, PODXL, POFUT4, PON2, PON3, PORCN, POSTN, POU2AF3, PPARG, PPAT, PPFIA1, PPIF, PPL, PPM1H, PPP1CB, PPP1R13L, PPP1R14A, PPP1R14C, PPP1R14D, PPP1R16A, PPP1R1B, PPP1R35, PPP1R36, PPP1R3C, PPP1R9A, PPP2R2C, PPP2R3A, PPP4R1, PPRC1, PPT1, PRDM1, PRDM16, PRDX4, PRDX5, PRELID2, PRIMA1, PRKAG1, PRKCA, PRKCH, PRKX, PROC, PROCR, PROM1, PROM2, PRPF39, PRPS1, PRPSAP1, PRR15, PRR15L, PRRC2C, PRRG4, PRSS21, PRSS27, PRTFDC1, PRXL2A, PRXL2B, PRXL2C, PSCA, PSMA5, PSMB10, PSMB8, PSMB9, PTGER2, PTGR1, PTGS1, PTGS2, PTK6, PTN, PTP4A2, PTPDC1, PTPN13, PTPRG, PTPRH, PTPRK, PTPRM, PTPRR, PTPRZ1, PTRH2, PXDN, PXYLP1, PYGL, QPRT, RAB10, RAB11A, RAB14, RAB15, RAB17, RAB20, RAB24, RAB25, RAB27B, RAB31, RAB38, RAB3D, RAB40B, RAB5B, RAB7B, RAB8A, RABGGTA, RAD51AP1, RAET1E, RAI14, RAI2, RALB, RALGPS2, RAMP1, RANBP9, RAP1GAP2, RAPGEFL1, RARRES1, RARRES2, RASAL1, RASGEF1B, RASGRP1, RASSF10, RASSF3, RASSF5, RASSF6, RASSF9, RBBP8, RBFOX2, RBIS, RBM12B, RBM20, RBM6, RBP7, RCAN2, RCN1, RDH12, RDX, REEP4, REG1A, REG4, RELCH, REPS2, RESF1, RETREG1, RFLNA, RGMA, RGN, RGS1, RGS17, RGS2, RGS3, RHBDL2, RHCG, RHOBTB1, RHOBTB3, RHOD, RHOQ, RHOU, RHOV, RHPN2, RILPL2, RIOK3, RIPK2, RIPK4, RIT1, RLIG1, RMND5A, RMND5B, RNASE4, RNASE7, RND3, RNF11, RNF115, RNF128, RNF141, RNF149, RNF169, RNF186, RNF217, RNF39, RNFT2, RNLS, ROBO1, RORA, RP9, RPA3, RPGR, RPL39L, RPN2, RPP25, RPS27L, RPS4Y1, RPS6KA1, RPTN, RRAD, RRAGD, RRAS, RSAD2, RSPH1, RTL8C, RTP4, RUFY3, RUMY1, RYR1, S100A12, S100A14, S100A16, S100A2, S100A6, S100A7, S100A8, S100A9, S1PR5, SAA1, SACK1A, SACK1C, SACK1D, SALL4, SAMD12, SAMD8, SAMD9, SAMTOR, SASH1, SATB2, SBSN, SCCPDH, SCEL, SCG5, SCGB1A1, SCIN, SCML1, SCNN1B, SCNN1G, SDC1, SDF4, SDR16C5, SDR9C7, SDSL, SEC24C, SEC62, SECISBP2L, SEL1L3, SELENBP1, SELENOF, SELENOM, SEMA3C, SEMA3F, SEMG1, SEPHS2, SEPTIN10, SERPINA1, SERPINA3, SERPINB1, SERPINB11, SERPINB13, SERPINB2, SERPINB3, SERPINB4, SERPINB8, SERPING1, SERPINH1, SERTAD2, SESN2, SESTD1, SEZ6L2, SFN, SFRP1, SFRP4, SFT2D2, SFTA2, SFXN3, SGCE, SGK1, SGK2, SH2B3, SH2D1B, SH3BP4, SH3GL1, SH3GL3, SH3KBP1, SH3PXD2A, SH3RF1, SH3RF2, SHANK2, SHISA2, SHOC2, SHROOM2, SI, SIAH2, SIGIRR, SIMC1, SINHCAF, SIRT7, SIX4, SKAP1, SLAIN1, SLC12A2, SLC12A6, SLC12A7, SLC12A8, SLC13A4, SLC16A14, SLC16A4, SLC16A6, SLC16A7, SLC16A9, SLC19A2, SLC1A1, SLC1A3, SLC20A1, SLC24A3, SLC25A32, SLC25A33, SLC25A43, SLC26A2, SLC27A6, SLC2A10, SLC30A7, SLC35D3, SLC35G1, SLC37A2, SLC37A3, SLC38A2, SLC38A6, SLC39A10, SLC39A14, SLC39A2, SLC39A4, SLC3A1, SLC40A1, SLC41A2, SLC43A1, SLC44A2, SLC44A4, SLC45A4, SLC46A2, SLC46A3, SLC52A2, SLC61A1, SLC6A1, SLC6A14, SLC6A20, SLC6A4, SLC7A11, SLC7A5, SLC7A7, SLC7A9, SLC9A2, SLC9A9, SLCO1B3, SLFN11, SLFN13, SLK, SLPI, SLURP1, SMAD6, SMAGP, SMIM20, SMIM22, SMIM24, SMIM31, SMIM5, SMYD3, SNAI2, SNRPA, SNRPD2, SNX10, SNX16, SNX17, SNX31, SNX9, SOAT1, SORCS2, SORT1, SOWAHA, SOWAHC, SOX15, SOX2, SOX4, SOX7, SOX9, SP100, SP110, SP5, SPAG17, SPAG5, SPARC, SPATA13, SPATA2, SPATA2L, SPC25, SPECC1L, SPHK1, SPINK1, SPINK4, SPINK5, SPINK7, SPINT1, SPNS2, SPP1, SPRED1, SPRR1A, SPRR1B, SPRR2B, SPRR2G, SPRR3, SPRY2, SPRY4, SPSB2, SPTLC1, SPTLC2, SQOR, SRD5A1, SREK1IP1, SRPX2, SRSF5, SSB, SSTR1, ST6GAL1, ST6GALNAC2, STAP2, STAR, STARD3NL, STARD5, STC1, STEAP1, STEAP2, STEAP4, STIL, STK31, STN1, STON2, STOX2, STRADB, STX19, STXBP6, STYK1, SUDS3, SULF1, SULT1A1, SULT1A2, SULT1C2, SULT2B1, SUSD1, SUSD4, SUSD6, SYBU, SYNE4, SYNGR1, SYNPO2L, SYPL1, SYT1, SYT13, SYTL1, SYTL2, TAB3, TAP1, TBC1D14, TBC1D20, TBC1D24, TBC1D30, TBC1D8B, TCEAL3, TCIM, TCIRG1, TDRKH, TEAD1, TEAD4, TENM2, TENT5A, TENT5B, TENT5C, TERF1, TESC, TEX101, TF, TFAP2B, TFAP2C, TFF1, TFF2, TFF3, TFPI, TGFA, TGFB1I1, TGFBI, TGIF2, TGM1, TGM3, TGM5, TGOLN2, THAP12, THBD, THBS2, THEM4, THOC2, THSD4, THY1, TIAM1, TIFA, TIGD1, TIGD2, TIMM21, TIMM9, TIMP1, TINAG, TINCR, TJP1, TLCD4, TLR2, TLR5, TM4SF20, TM4SF4, TM4SF5, TM7SF2, TMC4, TMC5, TMED6, TMEM109, TMEM131L, TMEM139, TMEM140, TMEM154, TMEM158, TMEM163, TMEM17, TMEM176A, TMEM176B, TMEM177, TMEM181, TMEM184A, TMEM184B, TMEM200A, TMEM216, TMEM243, TMEM254, TMEM263, TMEM267, TMEM38B, TMEM40, TMEM47, TMEM74B, TMEM79, TMEM87B, TMEM92, TMEM97, TMEM98, TMEM9B, TMOD3, TMPRSS11B, TMPRSS11D, TMPRSS11E, TMPRSS3, TMT1B, TNFAIP6, TNFRSF10B, TNFRSF11B, TNFRSF12A, TNFRSF1B, TNFSF12-TNFSF13, TNFSF13, TNFSF13B, TNFSF15, TNS3, TOE1, TOLLIP, TOM1, TOP2A, TOR1B, TOX, TOX3, TP53AIP1, TP53I13, TP53I3, TP53INP2, TP53TG3, TP63, TPD52L1, TPM1, TPPP3, TPRG1, TPX2, TRABD2A, TRAF5, TRAM2, TRHDE, TRIM13, TRIM15, TRIM16, TRIM27, TRIM29, TRIM31, TRIM6, TRIM7, TRIP10, TRIP13, TRPM4, TRPS1, TSLP, TSPAN1, TSPAN12, TSPAN14, TSPAN15, TSPAN5, TSPAN6, TSPAN7, TSPAN8, TSPO, TTC13, TTC22, TTC32, TTC9, TTI1, TTK, TTLL12, TUBB6, TWIST1, TXNDC12, TYRO3, TYRP1, UBE2C, UBE2E2, UBE2G1, UBE2T, UBL3, UCP2, UGT1A1, UGT2B15, UGT8, ULBP2, ULK3, UMAD1, UNC13B, UNC5CL, UPK1A, UPK3B, UPP1, USH1C, USO1, USP18, USP46, USP6NL, VAMP3, VAMP8, VANGL2, VASN, VASP, VAT1, VAV3, VCAM1, VCAN, VDAC2, VIL1, VILL, VIT, VLDLR, VNN1, VNN2, VOPP1, VPS13C, VPS4B, VSIG1, VSIG10L, VSNL1, VTCN1, WASF1, WASF2, WASF3, WBP2, WDFY2, WDR26, WDR41, WDR47, WDR54, WDR72, WDR91, WFDC1, WFDC2, WFDC5, WFS1, WNK4, WNT2B, WNT5A, XDH, XG, XK, XKRX, YDJC, YOD1, YWHAZ, ZBED2, ZBED3, ZBTB20, ZBTB24, ZBTB5, ZBTB7C, ZC3H12D, ZDHHC13, ZDHHC23, ZDHHC9, ZFAND2A, ZFP3, ZFP36, ZFYVE1, ZFYVE21, ZG16B, ZHX1, ZIC2, ZMAT2, ZNF124, ZNF165, ZNF184, ZNF185, ZNF189, ZNF195, ZNF212, ZNF22, ZNF232, ZNF239, ZNF256, ZNF275, ZNF281, ZNF32, ZNF320, ZNF322, ZNF365, ZNF367, ZNF415, ZNF416, ZNF423, ZNF426, ZNF431, ZNF432, ZNF436, ZNF468, ZNF511, ZNF512B, ZNF587, ZNF593, ZNF628, ZNF662, ZNF680, ZNF703, ZNF750, ZNF764, ZNF766, ZNF792, ZNF827, ZNF844, ZNF879, ZNFX1, ZNRF1, ZSCAN16, ZSCAN31, ZYG11A

Column: mmc1.xlsx-GSE_1420_DEGs-Gene_Symbol
Genes (579): ABCC3, ABHD11, ABLIM1, ACSL5, ADAP1, ADAR, ADGRF1, ADH7, ADIPOR1, ADIRF, ADRB2, AGMAT, AGR2, AGT, AHNAK, AHNAK2, AHR, AKTIP, ALDH3A1, ALDH3A2, ALDH3B2, ALDH4A1, ALDH9A1, ALOX12, AMOTL2, ANO1, ANXA1, ANXA10, ANXA4, ANXA8, ANXA9, AOC1, AOPEP, APMAP, APOBEC3B, APOC1, APOL1, AQP3, ARHGAP8, ARL14, ARL6IP1, ARPC1B, ASAP2, ASNS, ASS1, ATIC, ATP8B1, AURKA, BAG3, BBOX1, BCL2L14, BDH1, BEX4, BFAR, BICD2, BIRC3, BLVRA, BMP2, BNIP3, BST2, BTN3A2, BUD23, C1QA, C1QB, C1S, C1orf115, C3orf52, C4BPB, C5orf15, CA12, CALML3, CALML4, CALML5, CASP7, CBR1, CBR3, CBX3, CCDC6, CCL20, CCNG2, CCT6A, CD14, CD207, CD55, CD74, CD9, CDA, CDC20, CDC25B, CDH11, CDH17, CDR2, CDR2L, CELSR2, CEMIP2, CEP15, CEP55, CERS4, CFB, CIDEA, CITED2, CKS2, CLCA2, CLCA4, CLDN10, CLDN18, CLDN8, CLIC3, CLIP1, CMAS, CNN3, COL1A1, COL1A2, COL3A1, COL4A1, COL5A1, COL5A2, COL6A3, COTL1, COXFA4L2, CPA4, CRABP2, CRCT1, CREB3L1, CRIP2, CRISP3, CRNN, CRYAB, CSRP2, CSTA, CTSE, CTSH, CTSS, CWH43, CXCL1, CXCL2, CXCL3, CXCL8, CXCR2, CXCR4, CYB5R1, CYBA, CYP4B1, DAP, DBF4, DCTN3, DDAH1, DDX39A, DDX60, DGKA, DHRS1, DLGAP5, DMBT1, DNAJB1, DNAJC2, DRAM1, DSC3, DSG1, DSG2, DSG3, DTL, DTX4, DUOX1, DUSP6, DUSP7, ECHDC3, ECM1, ECT2, EFNB2, EFS, EHD3, EMP1, EMP2, ENC1, ENDOU, ENTPD6, EPCAM, EPHX1, EPHX3, EPS8, EPS8L3, EVPL, EYA2, F2R, FA2H, FABP5, FAM171A1, FAR2, FAT1, FAT2, FBP1, FBXW12, FCER1A, FCER1G, FCGRT, FGFBP1, FKBP11, FLG, FMO2, FNBP1L, FNDC3B, FUCA1, FUT4, FUT8, FZD10, GABBR1, GABRE, GALC, GALNT14, GALNT6, GATA6, GBP1, GCA, GCNT3, GDF15, GFPT1, GINS1, GIPC2, GJB5, GLTP, GLUL, GNA15, GNG10, GOLM1, GPR35, GPR87, GPRC5A, GPRC5B, GPRC5C, GPX2, GPX3, GSDMB, GSN, GSTA4, GUSB, GYS2, HCAR3, HEBP2, HEXB, HK1, HLA-B, HLA-C, HLA-DMA, HLA-DMB, HLA-DPA1, HLA-DRA, HLA-DRB1, HLA-F, HLF, HOMER2, HOPX, HOXA10, HOXB7, HSD17B11, HSD17B2, HSPA2, HSPA4L, HSPB1, HSPB8, ID4, IER5, IFI27, IFI30, IFI35, IFI6, IFITM2, IFITM3, IGF2BP2, IGFBP3, IGK, IL1RN, IL2RG, IL32, IL36A, IMPA2, IQGAP2, IRF1, IRF8, IRX4, ISG15, ITCH, IVL, JMJD7, KANK1, KAT2B, KDELR2, KDELR3, KIF3B, KIF4A, KLK11, KLK13, KLK7, KRT1, KRT13, KRT15, KRT18, KRT24, KRT33A, KRT4, KRT5, KRT6A, KRT8, LAMA3, LAMB3, LAMP3, LAPTM4B, LASP1, LGALS3BP, LGALS4, LGALS7, LIMA1, LMNB1, LOC100652777, LPCAT1, LPGAT1, LSR, LUM, LY6D, LY75, LYN, LYPD3, LYZ, MAB21L4, MAD2L1, MAF, MAFB, MAL, MAP2K1, MARCHF5, MARCKSL1, MCM6, MDK, MEST, MFHAS1, MICALL2, MICB, MINDY1, MINPP1, MISP, MLEC, MLPH, MMP1, MMP12, MMP7, MMP9, MRGBP, MRPS35, MSLN, MST1R, MT1X, MTHFD2, MTMR11, MUC13, MXD1, MXRA5, NAGK, NAT1, NDC80, NDRG2, NDRG4, NECTIN3, NEDD9, NFE2L3, NFKBIE, NLRX1, NMI, NMRK1, NOD2, NPEPPS, NSG1, NT5DC2, ODC1, OLFM4, OSTF1, OVOL1, P2RX4, P2RY2, PAK6, PALMD, PARP12, PAX9, PDIA4, PDLIM2, PDZD2, PERP, PGAM1, PGCKA1, PHLDA1, PIM1, PIP5K1B, PIR, PITX1, PKP1, PLAAT1, PLAAT3, PLAAT4, PLAUR, PLOD3, PLP2, PLPP2, PLS1, PLVAP, PMM1, PODXL, POSTN, PPARG, PPL, PPM1H, PPP1R13L, PPP1R3C, PRKCH, PROM1, PRR11, PRR15L, PSMB10, PSMB8, PSMB9, PTGS1, PTN, PTP4A2, PTPRH, PTPRK, PTPRZ1, PXDN, PYGL, RAB20, RAB38, RABGGTA, RANBP9, RARRES1, RASAL1, RCN1, RFC4, RHCG, RHOBTB1, RHOD, RIT1, RND3, RNF128, RNF141, RORA, RPN2, RRAD, RRAGD, RTL8C, RTP4, RYR1, S100A12, S100A9, SACK1E, SASH1, SCEL, SCNN1B, SDC4, SEL1L3, SEPHS2, SERPINA1, SERPINA3, SERPINB13, SERPINB2, SERPINB3, SERPINB4, SERPINH1, SEZ6L2, SH3BP4, SH3GL1, SH3GLB2, SHROOM2, SLC12A2, SLC12A6, SLC16A1, SLC16A6, SLC20A1, SLC24A3, SLC39A14, SLC39A2, SLC39A4, SLC44A4, SLC46A3, SLC6A14, SLURP1, SMS, SOX4, SOX9, SP140L, SPINK1, SPP1, SPRR1A, SPRR1B, SPRR2B, SPRR3, STN1, SULT1A1, SULT1A2, SULT2B1, SUSD4, TAP1, TCIM, TCIRG1, TECR, TENT5A, TESC, TFAP2C, TFF1, TGFBI, TGM1, TGM3, THAP12, THY1, TIAM1, TIMP1, TJP1, TM4SF20, TM4SF5, TM7SF2, TMC5, TMEM135, TMEM176A, TMEM176B, TMEM254, TMEM40, TMEM97, TMPRSS11D, TMPRSS11E, TMPRSS3, TNFAIP6, TNFRSF14, TNFSF12-TNFSF13, TNFSF13, TNS3, TOLLIP, TOP2A, TOX3, TPD52L1, TRAF5, TRIB1, TRIM13, TRIM16, TRIM29, TRIM31, TRIP10, TSPAN1, TSPAN13, TSPAN15, TSPAN3, TSPAN8, TTC9, TTK, TUBB6, TXNRD1, UBE2C, UBE2G1, UBE2L6, UCP2, ULBP2, USH1C, VCAM1, VCAN, VIL1, VILL, VLDLR, VNN1, VOPP1, VSNL1, WARS1, WASF2, WDR26, WDR47, WNT4, ZBED2, ZBTB5, ZFYVE21, ZNF160, ZNF185, ZNF365, ZNF426, ZNF468, ZNF721, ZNF750

Column: mmc1.xlsx-GSE_13083_DEGs-Gene_Symbol
Genes (388): A1CF, ABCG2, ABLIM1, ACE2, ACTG2, ADGRG6, ADH5, ADH6, ADM, ADRA2A, AGL, AHNAK, AHR, AKR1C2, ALDH2, ALDH9A1, ALDOB, ALOX12, ANKMY2, ANKRD40CL, ANXA1, ANXA9, APOBEC1, APOL1, AQP1, AQP3, ARF6, ARG2, ARL6IP1, ASCC2, ASS1, ATP1A1, ATP6V1F, AZGP1, BACE2, BAMBI, BEX3, BMP2, BPGM, BSG, BTNL8, C1S, C1orf115, CA1, CA12, CALML3, CAMK2N1, CAPN1, CAPN9, CCDC6, CCNG1, CD302, CD9, CDA, CDC50B, CDHR2, CDHR5, CEACAM7, CEP15, CES1, CFI, CHGA, CHIC2, CHPT1, CHST5, CIB1, CLCA1, CLCA4, CLEC2B, CLIC3, CLU, CNDP2, CORO2A, COXFA4L2, CRABP2, CRCT1, CRIP1, CRIP2, CRNN, CRYAB, CSTA, CSTB, CTNNAL1, CTSO, CYBRD1, CYP51A1, DAZ1, DCN, DEFA5, DEFA6, DGAT1, DGKA, DHRS11, DKK1, DMBT1, DNAJC15, DPYD, DSC2, DSP, DTX2, DYNLT3, ECHDC3, ECM1, EFHD2, EFNB2, EGFL6, EHF, ENAH, ENPP2, EPHA2, EPHX1, EPS8L1, EPS8L2, EREG, ESPL1, ETHE1, EVPL, F3, FABP5, FAM13A, FAM3C, FAM47E, FBXO16, FBXO3, FGFBP1, FGFR3, FNBP1L, FTH1, FTL, GALNT6, GATM, GCG, GCHFR, GCNT1, GID8, GIPC2, GJA1, GJB1, GKN1, GLTP, GMDS, GNA11, GPNMB, GPX3, GRN, GSTA4, GSTO1, HADH, HERC6, HILPDA, HK1, HLA-A, HLA-B, HLA-C, HLA-F, HMOX1, HNF4G, HOPX, HOXC10, HPGD, HPSE, HRAS, HSD11B2, HSPA1A, IDH1, IER3, IFI16, IFI27, IFNGR1, IGK, IL18, IL1R2, IL36RN, IMPA2, INSIG1, ISG20, ITM2C, ITPKC, JMJD7, JUP, KDM3A, KLF2, KLHL21, KLK10, KLK11, KLK13, KLK6, KLK7, KRT10, KRT13, KRT15, KRT16, KRT19, KRT23, KRT24, KRT4, KRT5, KRT6A, KRT6B, LAPTM4B, LCN2, LGALS1, LGALS2, LGALS3BP, LGALS7, LGR4, LHFPL2, LPGAT1, LRRC19, LY6D, LY6G6C, LY75, LYPD3, MACIR, MAL, MAP3K6, MCUR1, MDK, MEP1B, MEST, MGAT4B, MIA, MIF, MLN, MSLN, MSMB, MSN, MT1E, MT1F, MT1M, MUC6, MYLK, NDRG4, NFKBIA, NMRK1, NMU, NPDC1, NR3C2, NT5DC2, NUCB2, OAS1, OSBPL8, OTC, OXR1, OXSR1, PADI2, PAK6, PARP4, PCK1, PDLIM2, PDSS1, PDZK1IP1, PERP, PGC, PHACTR4, PI3, PITX1, PKP3, PLA2G2A, PLAC8, PLEKHB2, PLIN3, PLPP2, PMM1, PMP22, PPIF, PPIP5K2, PPL, PPP1R14D, PPP1R3C, PPP2R5E, PRSS22, PRSS23, PSMB10, PSMB8, PSMB9, PSMC6, PTER, PTK6, PTPRH, PTPRZ1, PYGL, RAB11FIP1, RAB21, RAB25, RABGGTA, RASGRP1, RETSAT, REXO2, RGS5, RHCG, RHOB, RHOD, RNF11, RNF39, RPS6KA1, RRAD, RTL8C, S100A11, S100A14, S100A2, S100A7, S100A9, SACK1E, SCEL, SCG5, SCGB2A1, SDC1, SEC16A, SEC22B, SEC24C, SECISBP2L, SELENOF, SELENOP, SELENOW, SERPINB2, SERPINB3, SERPINB4, SERPINB6, SFN, SGK1, SLC16A4, SLC25A24, SLC26A2, SLC26A3, SLC28A2, SLC35A3, SLC35D2, SLC46A3, SLC61A1, SLC67A1, SLC7A5, SLC7A9, SLCO4A1, SLPI, SMPD3, SNAI2, SNX16, SPARC, SPARCL1, SPINK5, SPRR1A, SPRR1B, SPRR2B, SPRR3, SST, SULT1E1, SULT2B1, SUSD6, SYNPO2L, TACSTD2, TAGLN, TCIM, TFRC, TGM3, TICAM1, TIPARP, TM7SF2, TMEM176B, TMOD3, TNFRSF11A, TOM1L1, TP53BP2, TPD52L2, TPK1, TRIM16, TRIM31, TRPM4, TSPAN12, TST, TUBA4A, UBE2E1, UGT2B17, UPK3B, UPP1, VAV3, VIM, VPS37B, VPS4B, WASF2, WNT4, YIF1A, YOD1, ZFAND5, ZFP36, ZG16, ZNF365, ZNF395
